Gene lists read by software from the paper's tables and supplementary files (Rummagene). Names were converted to human gene symbols, whatever the organism studied; row order is not kept.

Genes (1125): ABI1 ABI2 ABLIM1 ACACA ACTA1 ACTB ACTC1 ACTG1 ACTL6B ACTN1 ACTN2 ACTN3 ACTN4 ACTR1A ACTR1B ADAM10 ADD1 AFDN AFF4 AGER AHCYL1 AHNAK AIMP2 AIP AKAP1 AKAP9 AKT2 ALDH3A2 ALDOA ALDOB AMOT ANK2 ANK3 ANKRD28 ANKS1A ANLN ANXA1 ANXA2 ANXA6 ANXA7 AP1B1 AP1G1 AP2B1 AP2M1 APC APOA1 APOB APP APPL1 APPL2 ARF1 ARF4 ARF6 ARFGAP1 ARFGEF1 ARFGEF2 ARFIP2 ARHGAP32 ARHGDIA ARHGEF1 ARHGEF11 ARHGEF12 ARHGEF6 ARHGEF7 ARID4B ARL15 ARL3 ARL6IP1 ARL6IP5 ARMC8 ARRB1 ASAP1 ASPH ASPM ATF7IP ATG9A ATM ATP1A1 ATP1B1 ATP1B3 ATP2A2 ATP2B1 ATP5F1A ATP5F1B ATP5F1C ATP5IF1 ATP5MF ATP5PD ATXN2 BAG3 BAG6 BAIAP2 BAP1 BBS7 BCAS3 BCL2L2 BCR BICD1 BIN1 BLMH BMPR1A BRCA1 BRCA2 BRD7 BUB3 C1QBP C7orf25 CAB39 CACNA1A CACNA1C CACYBP CADM1 CADPS CALCOCO1 CALD1 CALM1 CALM3 CALR CALU CAMK2A CAMK2B CAMK2D CAMK2G CANX CAP2 CAPN1 CAPN2 CAPNS1 CAPZB CASK CAT CAVIN1 CCAR1 CCDC124 CCDC158 CCDC47 CCDC88A CCT6A CD2AP CDC37 CDC42 CDC42BPA CDC42BPB CDC5L CDC73 CDK5 CDK5RAP2 CDK5RAP3 CELF1 CENPE CENPF CEP126 CEP170 CEP250 CFL1 CFTR CHD4 CHGB CHRM3 CHUK CIC CIDEB CIP2A CKAP4 CLASP2 CLSTN1 CLTC CLU CLVS2 CMAS CNNM3 CNTN1 COBL COG4 COPB1 COPS2 COPS3 COPS4 COPS5 COPS6 CORO1B CPAP CPEB2 CPNE2 CPNE4 CPSF6 CRBN CREBBP CRELD1 CRK CRKL CRMP1 CSK CSNK1A1 CSNK1D CSNK1E CSNK2A1 CSNK2A2 CSNK2B CSPG4 CTBP1 CTBP2 CTCF CTNNA1 CTNNB1 CTNND1 CTSB CTTN CUL1 CUL2 CUL3 CUL4A CUL4B CUX1 CYFIP1 CYFIP2 DAB1 DAPK1 DAPK3 DBI DBN1 DBNL DCTN2 DCTN3 DCTN4 DDB1 DDX19A DDX39B DHX9 DIABLO DIAPH1 DIAPH3 DIDO1 DLG4 DLST DNAJA1 DNAJA3 DNAJB1 DNAJB11 DNAJC11 DNAJC5 DNM1 DNM1L DNM2 DOCK7 DOCK9 DPYSL5 DSP DST DTX3 DUSP10 DVL1 DVL2 DVL3 DYNC1H1 DYNC1I1 DYNC1I2 DYNC1LI1 DYNC1LI2 DYNLL1 DYNLL2 DYNLRB1 DYRK1A DYSF DZIP3 ECH1 ECHS1 ECI2 ECPAS EEA1 EEF1A1 EEF1D EEF1G EFNB1 EFNB2 EHBP1 EHMT2 EIF2AK2 EIF2S1 EIF2S2 EIF3A EIF3E EIF3F EIF3G EIF3J EIF4A3 EIF4G1 EIF4G2 EIF4G3 EIF6 ELP1 EMD EMSY ENAH ENO1 ENO2 ENO3 EP300 EPB41L1 EPB41L3 EPHA2 EPHA4 EPHA7 EPM2AIP1 EPN2 EPS15 EPS15L1 EPS8 ERBB4 ERBIN ERH ERP29 EVC2 EVI5 EXOC1 EXOC5 EZR F2RL1 FAM107A FAM168A FAS FBXL18 FBXO7 FERMT2 FES FEZ1 FGA FGF12 FGFR2 FGFR3 FH FHL1 FHL2 FKBP1A FKBP4 FKBP8 FLNA FLOT1 FLOT2 FMNL2 FMNL3 FMR1 FN1 FNBP1 FRS2 FRS3 FTH1 FTL FUNDC1 FUS FXR1 FXR2 FYN GAA GABARAPL1 GABARAPL2 GANAB GAPDH GARS1 GATAD2B GDF9 GET3 GET4 GGA3 GIGYF2 GIPC1 GIT1 GIT2 GJA1 GLMN GLRX3 GLYR1 GNA12 GNA13 GNAQ GNAS GNB1 GOLGA3 GOLGA5 GOLGB1 GOPC GORASP2 GPHN GPRASP1 GPRASP2 GPS1 GPSM1 GRIA1 GRIN2A GRIN2B GRIP1 GRIPAP1 GRM3 GRM5 GSE1 GSK3A GSK3B GSTP1 GTF2I GTF3C1 H1-5 H2AX H2BC8 H2BC9 H3C1 HADHA HAGH HAP1 HAX1 HBA1 HCFC1 HCK HDAC2 HDAC3 HDAC4 HES1 HIP1 HIRIP3 HIVEP1 HK1 HK2 HMGB1 HMGN3 HMOX2 HNRNPAB HNRNPC HNRNPD HNRNPF HNRNPK HNRNPM HNRNPR HNRNPU HNRNPUL1 HOOK1 HOOK3 HP HP1BP3 HSD17B10 HSDL2 HSP90AA1 HSP90AB1 HSP90B1 HSPA1A HSPA4 HSPA5 HSPA6 HSPA8 HSPA9 HSPB1 HSPE1 HSPH1 HTRA1 HTRA2 HTT HUWE1 HYOU1 IFT54 IGBP1 IGF2R IGSF21 IMMT INPP5D IQCE IQGAP1 IRS1 ITCH ITGB1 ITPR1 ITPR3 ITSN1 ITSN2 JMJD1C JUP KARS1 KCNA2 KCNIP3 KDM1A KEAP1 KHDRBS1 KHSRP KIAA1549 KIDINS220 KIF1A KIF1B KIF23 KIF5B KIFAP3 KLC1 KLC2 KMT2B KPNA1 KPNA3 KPNB1 KTN1 LACTB LAMB1 LAMP1 LASP1 LDHA LDHB LEMD3 LIG4 LMNA LMNB1 LMO7 LMTK1 LNPEP LRP1 LRP1B LRRC59 LRRC7 LRRK2 LRSAM1 LTN1 LUC7L2 LYN LYST LZTR1 MACF1 MAGED1 MAGI1 MAL2 MANF MAP1A MAP1LC3A MAP1LC3B MAP1S MAP2 MAP3K1 MAP3K5 MAP3K7 MAP4 MAP4K4 MAP7D1 MAPK1 MAPK12 MAPK13 MAPK14 MAPK3 MAPK8 MAPK8IP2 MAPK9 MAPRE1 MAPRE2 MAPT MARCHF5 MARK1 MARK2 MARK3 MARK4 MATK MATR3 MAVS MBP MCC MCM3 MCM3AP MDK MED23 MEST MIA2 MIA3 MIF MOB4 MORN4 MPP1 MPP3 MPRIP MRPL38 MRTFB MT-CO2 MTMR9 MTOR MVP MYBPC2 MYCBP2 MYH10 MYH9 MYL12A MYLK MYO1B MYO1C MYO5A MYO6 NACC1 NAGK NANS NAP1L1 NAV1 NCK2 NCKIPSD NCOA3 NCOR1 NDEL1 NDUFA13 NEDD4 NEDD4L NEK1 NFRKB NGEF NHSL2 NIPSNAP3A NLGN3 NME1 NME2 NME3 NMT1 NOMO1 NONO NOS1 NOTCH2 NPLOC4 NPM1 NRBP1 NRIP1 NSF NSMF NTRK2 NUCLEOLIN NUDC NUDT21 NUDT3 NUMB NUMBL NUP155 NUP205 NXF1 OBSCN OCIAD1 OCRL OGA OGT OPTN OSTF1 OTUB1 OTUD7B P4HB PA2G4 PABPC1 PACSIN1 PACSIN2 PACSIN3 PAFAH1B1 PAFAH1B2 PAFAH1B3 PAK1 PAK6 PALS1 PAM16 PARD3 PARK7 PATJ PATZ1 PBXIP1 PCCA PCLO PCMT1 PDCD11 PDCD5 PDCD6 PDCD6IP PDE4D PDE4DIP PDHB PDIA3 PDIA4 PDIA6 PDLIM7 PDPK1 PEA15 PELO PELP1 PEX5 PFDN2 PFDN5 PFDN6 PFN1 PFN2 PHB2 PICALM PICK1 PIK3CA PIK3CB PIK3R1 PIN1 PKM PKN2 PKP2 PKP4 PLA2G4A PLCB1 PLEC PLEKHA1 PLEKHA5 PLK2 PNMA5 POLD1 POLR2A POLR2M POR PPFIA1 PPFIBP2 PPIA PPIB PPIF PPM1A PPM1F PPP1CA PPP1CB PPP1CC PPP1R12A PPP1R13B PPP1R9B PPP2CA PPP2CB PPP2R1A PPP2R2C PPP2R5A PPP2R5D PPP3CA PPP3R1 PPP6C PPP6R1 PPP6R2 PPP6R3 PRDX1 PRDX3 PRDX4 PREB PRKAA1 PRKACA PRKACB PRKAR1A PRKAR1B PRKCA PRKCB PRKCD PRKCG PRKCI PRKCSH PRKCZ PRKD1 PRKDC PRKRA PRMT1 PRMT5 PRNP PRPF19 PRPF40A PRRC2A PRRC2B PSAP PSEN1 PSMA1 PSMA3 PSMA6 PSMA7 PSMC1 PSMC2 PSMC4 PSMC5 PSMD11 PSME1 PTEN PTK2B PTK7 PTN PTPA PTPN11 PTPN13 PTPN23 PTPN5 PTPRA PTPRB PTPRD PTPRE PTPRF PTPRG PTPRJ PTPRM PTPRN PTPRN2 PTPRS PYCR1 PYGM QARS1 RAB11A RAB11B RAB11FIP2 RAB1A RAB1B RAB3GAP1 RAB3IP RAB5B RAB6A RAB7A RAB8A RAB9A RABEP1 RABGEF1 RAC1 RAC2 RACGAP1 RACK1 RAD50 RAF1 RAI1 RAN RANBP2 RANBP9 RANGAP1 RAP1A RAP1B RAP1GAP RAP1GDS1 RAPGEF2 RASA1 RB1CC1 RBBP8 RBM14 RBMX RBX1 RCN2 RDX REL RFC1 RGS12 RHBDD2 RHOA RHOJ RIC8A RIF1 RIN1 RNF11 RNF20 RNF40 ROCK2 RPA1 RPL11 RPL12 RPL13 RPL13A RPL14 RPL17 RPL18A RPL19 RPL22 RPL29 RPL3 RPL30 RPL34 RPL6 RPL7 RPL7A RPL8 RPL9 RPLP1 RPN1 RPS11 RPS2 RPS20 RPS25 RPS27 RPS27A RPS6 RPS6KA1 RPS6KA2 RPS6KA3 RPS6KB1 RPS7 RPS9 RPSA RRBP1 RRP12 RTN1 RTN4IP1 RUSC2 RUVBL1 RYR1 RYR2 S100A4 S100A8 S100B SASH1 SBF2 SCN10A SCN2A SCRIB SDCBP SEC13 SEC16A SEC23A SENP1 SEPTIN1 SEPTIN3 SEPTIN8 SEPTIN9 SERPINH1 SESTD1 SF3A2 SF3B3 SFPQ SGTA SH3BP5 SH3GL1 SH3GL2 SH3GL3 SH3GLB2 SH3KBP1 SHANK1 SHMT2 SHTN1 SIRT2 SIRT3 SKP1 SLC2A1 SLMAP SMARCC1 SMC1A SMC3 SMCHD1 SNCA SNRNP200 SNRPN SNTA1 SNU13 SNURF SNW1 SNX2 SNX27 SNX3 SNX4 SNX5 SNX6 SNX9 SOD1 SORBS1 SPART SPCS2 SPG7 SPRED1 SPRED2 SPTAN1 SPTBN1 SPTBN2 SQSTM1 SRGAP2 SRGAP3 SRP72 SRPK2 SRPRA SRRT SRSF2 SSH1 ST14 STAM STARD13 STAT1 STAT3 STAT5A STAT6 STK11 STK24 STK39 STMN1 STRBP STRN3 STRN4 STUB1 STXBP1 SUGT1 SUMO2 SVIL SWAP70 SYNE1 SYNE2 SYNJ1 SYT1 TACC1 TACC2 TACC3 TAF1 TANC1 TAOK1 TAX1BP1 TBC1D1 TBC1D17 TBC1D5 TBK1 TBL1X TCP1 TENM1 TFAM TFCP2 TFG TFRC TGM2 TIAM1 TIMM44 TIMM50 TJP2 TK1 TLN1 TMCC2 TMPO TNIK TNKS TNPO2 TNS2 TOLLIP TOM1 TOM1L2 TOMM20 TOMM22 TOMM70 TP53BP1 TP53BP2 TPD52 TPD52L2 TPR TPT1 TRAF3 TRAP1 TRIM2 TRIM21 TRIM28 TRIM36 TRIM37 TRIM46 TRIM9 TRIO TRIP11 TSC1 TSG101 TSPOAP1 TSPYL4 TTC3 TTR TUBA1A TUBA1C TUBA4A TUBB TUBB2A TUBB3 TUBB4A TUBB4B TUBG1 TXN TXNDC5 UACA UBA1 UBA52 UBASH3B UBB UBC UBE2D1 UBE2D2 UBE2D3 UBE2K UBE2L3 UBE2M UBE2O UBE2V2 UBE3A UBE3C UBQLN1 UBQLN4 UBR1 UBR5 UBTF UPF2 UQCC2 USP11 USP13 USP14 USP15 USP21 USP25 USP30 USP5 USP7 USP8 USP9X VAC14 VANGL1 VAV2 VBP1 VCL VCP VDAC1 VDAC2 VIM VPS26A VPS35 VPS37C VPS45 VPS51 VTA1 VWF WASF2 WASHC5 WASL WBP11 WBP2 WDFY3 WDR20 WDR6 WDR62 WIPI2 WWC1 WWOX WWP1 XRCC6 YES1 YLPM1 YTHDF1 YWHAB YWHAE YWHAZ ZBTB22 ZDHHC17 ZFYVE16 ZNF451 ZNF512 ZWINT
Column: 41598_2021_88945_MOESM5_ESM.xls-PPI_PSP_Bridging_Proteins-Unnamed_1
Caption: (A) Discovery rate of new PSD proteins across **2**  Supplementary Information 5

Genes (9): AKT1 EGFR EWSR1 GOLGA2 GRB2 HRAS KRAS NRAS SRC
Column: 41598_2021_88945_MOESM5_ESM.xls-PPI_PSP_Bridging_Proteins-Unnamed_12
Caption: (A) Discovery rate of new PSD proteins across **2**  Supplementary Information 5

Paper: PMC8113277
